Source: Rummagene, which extracts columns of genes from supplementary tables. Genes are given as human symbols even where the study used another organism, and not in the table's order.

Genes (9): KIF5B, MYOM3, NUMB, FBLN2, AKR1D1, ATP6V1H, INPP4A, TMEM217, BASP1
Column: tp2012106a.nxml--Gene
Caption: As shown in Figure 1 and **Table 1**  Meta-analysis results for the comparison of bipolar disorder cases with mood-incongruent psychotic features to normal controls, showing markers associated with a P<1 × 10–5PRSS35/SNAP91TRANK1/LBANUMBFBLN2ATP6V1HPBRM1/GNL3WSC domain containing 1MYOM3AKR1D1KIF5BBASP1TMEM217INPP4ACRYBB2P1

Paper: PMC3565814
